Paper: PMC10878335
Gene lists read by software from the paper's tables and supplementary files (Rummagene). Names were converted to human gene symbols, whatever the organism studied; row order is not kept.

Column: ZEPT_A_2314913_SM4731.docx-0-a_T0-T12_5
Genes (49): ADAR, AGAP1, ARHGAP33, ARHGAP35, ATP6V1A, BCL2, CAMSAP1, CASP1, CTPS1, DPY30, E4F1, FAM149B1, GIGYF2, HBS1L, HDC, HERC2, HPSE, INPPL1, LRRFIP1, MAP3K9, MAVS, MIS12, NLRP1, OPTC, OSR2, PDZRN3, PLCB1, PLEKHA8, PPT1, PSMD9, RGS20, SCIN, SRCIN1, SRRM1, ST8SIA1, STK39, SYTL1, TAF2, TAPBP, TCEA2, UFL1, USP21, WASF3, XAF1, ZC2HC1C, ZMAT5, ZNF490, ZNF639, ZYG11A

Column: ZEPT_A_2314913_SM4731.docx-1-a_T0-T8-T12_5
Genes (66): ARHGAP33, BCL2, BNIP3L, BRCA1, CAMSAP1, CDC42SE2, CEP152, CFAP54, CTPS1, CYTH3, DENND5B, DHX36, E4F1, FAM149B1, FBXW2, FGL1, GIGYF2, GLI3, HBS1L, HDC, HERC2, HPSE, IMPA2, INPPL1, IQCE, LRCH3, MAP3K9, MAP4K4, MAPK1, MAST2, MIS12, NINL, NLRP1, NPM1, NR3C2, OPTC, OSR2, PDE4B, PLCB1, PPT1, PRPF40A, PSMB3, PTN, RARB, RGS20, RIGI, SEC24D, SP8, SPTY2D1, SRCIN1, SRRM1, STK10, STK39, SWT1, SYTL1, TAF2, TAPBP, TUBB, TUBB2A, USP21, VTI1B, WASF3, ZMIZ1, ZNF490, ZNF771, ZYG11A

Column: ZEPT_A_2314913_SM4731.docx-2-a_T0-T12_9
Genes (197): AFG3L2, AGTRAP, AHCYL2, AKAP12, ANK1, ANKRD2, AOC1, APPL2, ARID5B, ARMC5, ARMC7, AZU1, B3GAT1, BBC3, BBS12, BGLAP, BHLHE40, BRCA2, BUD13, C11orf21, C1QTNF1, CACNB3, CCNJ, CCRL2, CD300A, CD52, CDH5, CDK2AP1, CDK5R2, CDK9, CDKL1, CFAP61, CHRNA3, CLDN10, CLEC2D, COX20, CPNE6, CRNKL1, CSF1, CSGALNACT1, CSNK1E, CUL2, CWC22, CYBC1, DDR1, DDX42, DHX16, DIAPH1, DNAJC25, DTX1, EFNA1, ERLN, ESR1, FAIM, FANCM, FES, FGR, FLOT1, FXYD1, GAS7, GCNT2, GDF10, GFI1, GFY, GHITM, GIMAP8, GOLGA3, GPER1, GYPC, H4C3, HINT3, HIPK3, HNRNPUL1, HOPX, HOXB2, HSD17B12, HTR2A, HTR7, HTRA4, HYAL2, ICA1, IKBKE, IL32, KIAA1549L, KSR1, LAMA3, LAPTM4A, LAX1, LBR, LDLRAD4, LIME1, LSS, LST1, LTA, LTBP1, LTK, MAEA, MAST4, MATK, MCF2L, MLC1, MTERF4, NEU1, NNAT, NOTCH4, NXPH3, OSTC, PAM, PDZK1, PGM1, PHLDA1, PLCH1, PNKD, PODNL1, POLE3, PRKD3, PRR5, PSMC1, PSMC6, PTPN14, PTPN6, PTX4, RAB27A, RAB37, RABGAP1, RARA, RASA3, RBFOX2, RBM33, RBM39, RBM47, RCOR3, RDM1, RETN, RHOH, RNH1, ROBO4, RPH3AL, RPL29, S100A8, S100P, SAMD12, SAP25, SCAI, SH2D3C, SH2D5, SHANK1, SHISA5, SIRPB2, SLA2, SLC11A1, SLC12A7, SLC16A3, SLC17A9, SLC26A8, SLC35C1, SLC49A3, SLC67A1, SLFN13, SMARCA2, SORBS2, SP140, SPECC1, STAB1, STK38L, SUN1, SYVN1, TAGLN3, TAL1, TAMALIN, TAP1, TBC1D30, TET3, TGFBR3, THG1L, TMC6, TMCC2, TMEM45A, TNFAIP8, TNFRSF1A, TNFSF13, TP53I3, TPM4, TRH, TRIM26, TRIM39-RPP21, TUBB, TXNRD1, UBASH3A, UBR2, UPP1, USP3, USP6NL, VPS8, WASF3, ZC3H12D, ZSCAN29

Column: ZEPT_A_2314913_SM4731.docx-4-a_T0-T12_EMDR_5
Genes (6): BRWD1, FASN, GK2, LMBR1, LRRC4C, SNRPE

Column: ZEPT_A_2314913_SM4731.docx-5-a_T0-T12_EMDR_9
Genes (248): ABR, ACTN4, AFF4, AGTRAP, AHCYL2, AMT, ANXA4, AOC1, APOA1, ARAP1, ARFGEF3, ARID5B, ARLN, ARMC5, AZU1, B3GAT1, BBOF1, BGLAP, BHLHE40, BRCA2, BTBD10, C11orf21, C15orf62, C2CD4A, CACNB3, CALHM1, CALML4, CASP6, CCDC88B, CCRL2, CD300A, CD52, CD81, CDH5, CDK2AP1, CDK9, CDKL1, CELSR1, CKMT2, CLCF1, CLDN15, CLEC2D, CLXN, COL4A1, COLGALT2, CPNE6, CREB3L4, CRNKL1, CSGALNACT1, CSNK1E, CTSZ, CUX2, CYBC1, DDR1, DDX42, DENND3, DHX16, DUSP6, EIF4G1, ERLN, FADD, FAIM, FAM124B, FAM169A, FES, FGR, FOXP1, FXYD1, GAS7, GASK1A, GCNT2, GDF10, GET4, GFI1, GFPT1, GIMAP8, GLIPR1L1, GLRX3, GORASP2, GRB7, GYPC, HCAR1, HIPK3, HLA-DMB, HOPX, HORMAD2, HOXB2, HTRA4, HYAL2, IFFO1, IFNGR2, IQSEC1, KCNAB2, KIAA1549L, KRT8, KSR1, LAMA3, LAX1, LBR, LDAF1, LOXL1, LOXL3, LPP, LRRC75B, LRRC9, LST1, LTA, LTBP1, LTC4S, LTK, MAEA, MAST4, MCF2L, MESP1, MLC1, MROH6, MRPS24, MSRA, MSRB3, MTERF4, MYLK2, NCOR2, NDUFS2, NET1, NFE2, NOTCH4, NRROS, OSGIN2, OXER1, PGM1, PHACTR2, PLCH1, PLXNB1, PNKD, PODNL1, POU2AF1, POU2F1, PPP2R5C, PRAP1, PRDM1, PRR5, PRSS23, PTPN6, PTX4, PYURF, RAB34, RAB37, RABGAP1, RAPGEF3, RARA, RARS1, RASA3, RASGRF1, RBFOX2, RBM47, RCC1L, RDM1, RETN, RHOH, RIPK3, RNASEH2B, RNF145, RNH1, RPH3AL, RPL29, RTN3, S100A8, S100P, SALL2, SCARF1, SCO2, SEMA4B, SEPTIN9, SFRP2, SGK2, SH2D3C, SH3GL3, SHISA5, SIGIRR, SIRPB2, SLC11A1, SLC11A2, SLC16A3, SLC22A12, SLC22A4, SLC25A19, SLC25A33, SLC26A8, SLC27A3, SLC35C1, SLC35G2, SLC45A4, SLC49A3, SLC49A4, SLC67A1, SLFN13, SMARCA2, SMIM11, SP140, SPATS2, SPECC1, SPG11, SPI1, SPN, ST3GAL6, STAB1, STK38L, SUN1, SUOX, SYDE1, SYK, TAGLN3, TAMALIN, TANGO6, TAP1, TBK1, TERB1, TET3, TGFB2, TGFBR3, THBS3, TMEM33, TNFAIP8, TNFRSF1A, TNFSF13, TOP1MT, TOR3A, TP53I3, TRA2B, TRIM26, TRIM39-RPP21, TRIM65, TRPM6, TSPAN4, TUBB, UBASH3A, UFSP1, UPP1, USP3, USP6NL, VTI1A, WBP1L, ZBTB47, ZNF234, ZNF470, ZNF652, ZSCAN18, ZSCAN29
